Paper: PMC7247537
Gene lists read by software from the paper's tables and supplementary files (Rummagene). Names were converted to human gene symbols, whatever the organism studied; row order is not kept.

Column: skaa151_suppl_supplementary_material.docx-0-Candidate_Gene_s
Caption: the 15,452 noncarriers of the Q204X mutation (mean DCD EBV of 0.182, SD 0.214) (**Supplementary Figure 1**)  Click here for additional data file
Genes (12): BPNT2, COL3A1, ISL1, KLF4, MSTN, NPR3, PARN, SEPTIN9, SHH, SLC40A1, SLC4A7, SLC9A2
